Paper: PMC8965147
Source: Rummagene, which extracts columns of genes from supplementary tables. Genes are given as human symbols even where the study used another organism, and not in the table's order.

Column: fcell-10-840256.nxml--Protein
Genes (6): TARDBP, ATXN2, FUS, TAF15, TIA1, ANXA11
